Paper: PMC12696048
Gene lists read by software from the paper's tables and supplementary files (Rummagene). Names were converted to human gene symbols, whatever the organism studied; row order is not kept.

Column: 11356_2024_Article_33656.nxml-Table_1-Framework_type
Genes (5): GPI, OPRM1, TCFL5, BTG3, FAU
